Paper: PMC7192760
Source: Rummagene, which extracts columns of genes from supplementary tables. Genes are given as human symbols even where the study used another organism, and not in the table's order.

Column: v1.xml-Table_3-Gene
Genes (8): CISH, TLR4, SLC11A1, CTLA4, HLA-DRB1, TLR8, IL23R, IL12B
